Gene lists read by software from the paper's tables and supplementary files (Rummagene). Names were converted to human gene symbols, whatever the organism studied; row order is not kept.

Genes (11): BRD2 BRD3 BRD4 BRDT BRPF1 CECR2 SMARCA2 SMARCA4 TAF1 ZMYND11 ZMYND8
Column: cancers-16-01104.nxml-Table_1-Acetylation_Reader

Genes (13): ASH1L CTCF EGR1 KLF4 MBD1 MBD2 MBD3 MBD4 MBD5 SETD2 UHRF1 UHRF2 WT1
Column: cancers-16-01104.nxml-Table_2-Methylation_Reader

Genes (5): HTATSF1 MSI2 RBM15 RBM38 RBMX
Column: cancers-16-01104.nxml-Table_5-RNA_Reader

Paper: PMC10968829
